Gene lists read by software from the paper's tables and supplementary files (Rummagene). Names were converted to human gene symbols, whatever the organism studied; row order is not kept.

Genes (5): ACAN, COL10A1, COL2A1, GAPDH, IL6
Column: 41598_2024_Article_60846.nxml-Table_1-Gene

Paper: PMC11068729
